Paper: PMC4214761
Source: Rummagene, which extracts columns of genes from supplementary tables. Genes are given as human symbols even where the study used another organism, and not in the table's order.

Column: pone.0111819.s004.xls-MEROPS_proteases_2011-04-18-GeneSymbol
Caption: selected on 04/18/2011 for known and putative proteases and on 12/20/2011 for protease inhibitors (**Files S1**)  List of all known and putative MEROPS proteases. (XLS)  Click here for additional data file
Genes (630): AADAC ABHD10 ABHD11 ABHD12 ABHD12B ABHD13 ABHD14A ABHD14B ABHD16A ABHD16B ABHD17A ABHD17B ABHD17C ABHD4 ABHD5 ABHD6 ABHD8 ACE ACE2 ACHE ACR ACY1 ADAM10 ADAM11 ADAM12 ADAM15 ADAM17 ADAM18 ADAM19 ADAM2 ADAM20 ADAM21 ADAM22 ADAM23 ADAM28 ADAM29 ADAM30 ADAM32 ADAM33 ADAM7 ADAM8 ADAM9 ADAMDEC1 ADAMTS1 ADAMTS10 ADAMTS12 ADAMTS13 ADAMTS14 ADAMTS15 ADAMTS16 ADAMTS17 ADAMTS18 ADAMTS19 ADAMTS2 ADAMTS20 ADAMTS3 ADAMTS4 ADAMTS5 ADAMTS6 ADAMTS7 ADAMTS8 ADAMTS9 ADGB ADGRA3 ADGRB2 ADGRB3 ADGRD1 ADGRD2 ADGRE1 ADGRE2 ADGRE3 ADGRF1 ADGRF3 ADGRF5 ADGRG1 ADGRG2 ADGRG3 ADGRG4 ADGRG5 ADGRG6 ADGRG7 ADGRL1 ADGRL2 ADGRL3 ADGRL4 AEBP1 AFG3L2 AFMID AGA AGBL2 AGBL3 AGBL4 AGBL5 AGTPBP1 ALG13 AMDHD1 AMDHD2 AMZ1 AMZ2 ANPEP AOPEP APEH ASAH1 ASNS ASPRV1 ASRGL1 ASTL ATG4A ATG4B ATG4C ATG4D ATP23 ATXN3 ATXN3L AZU1 BACE1 BACE2 BAP1 BCHE BLMH BMP1 BPHL BRCC3 C1R C1RL C1S C2 CAD CAPN1 CAPN10 CAPN11 CAPN12 CAPN13 CAPN14 CAPN15 CAPN2 CAPN3 CAPN5 CAPN6 CAPN7 CAPN8 CAPN9 CASP1 CASP10 CASP12 CASP14 CASP2 CASP3 CASP4 CASP5 CASP6 CASP7 CASP8 CASP9 CEL CELA1 CELA2A CELA2B CELA3A CELA3B CELSR1 CELSR2 CES1 CES2 CES3 CES4A CES5A CFB CFD CFI CFLAR CLPP CMA1 CNDP1 CNDP2 COPS5 COPS6 CORIN CPA1 CPA2 CPA3 CPA4 CPA5 CPA6 CPB1 CPB2 CPD CPE CPM CPN1 CPO CPQ CPS1 CPVL CPXM1 CPXM2 CPZ CRMP1 CTRB1 CTRC CTRL CTSA CTSB CTSC CTSD CTSE CTSF CTSG CTSH CTSK CTSL CTSO CTSS CTSV CTSW CTSZ CYLD DAG1 DHH DNPEP DPEP1 DPEP2 DPEP3 DPP10 DPP3 DPP4 DPP6 DPP7 DPP8 DPP9 DPYS DPYSL2 DPYSL3 DPYSL4 DPYSL5 ECE1 ECE2 ECEL1 EIF3F EIF3H ELANE ENPEP EPHX1 EPHX2 EPHX3 EPHX4 ERAP1 ERAP2 ERMP1 ESD ESPL1 F10 F11 F12 F2 F7 F9 FAP FETUB FOLH1 FURIN GATD1 GATD3 GDA GFPT1 GFPT2 GGH GGT1 GGT5 GGT6 GGT7 GGTLC2 GGTLC3 GMPS GZMA GZMB GZMH GZMK GZMM HABP2 HGF HGFAC HM13 HP HPN HPR HTRA1 HTRA2 HTRA3 HTRA4 IDE IHH IMMP1L IMMP2L JOSD1 JOSD2 KEL KLK1 KLK10 KLK11 KLK12 KLK13 KLK14 KLK15 KLK2 KLK3 KLK4 KLK5 KLK6 KLK7 KLK8 KLK9 KLKB1 LACTB LAP3 LGMN LIPE LMLN LNPEP LONP1 LONP2 LPA LTA4H LTF LVRN MALT1 MASP1 MASP2 MBTPS1 MBTPS2 MELTF MEP1A MEP1B MEST METAP1 METAP1D METAP2 MGLL MIPEP MME MMEL1 MMP1 MMP10 MMP11 MMP12 MMP13 MMP14 MMP15 MMP16 MMP17 MMP19 MMP2 MMP20 MMP21 MMP23B MMP24 MMP25 MMP26 MMP27 MMP28 MMP3 MMP7 MMP8 MMP9 MST1 MUC1 MYSM1 NAAA NAALAD2 NAALADL1 NAALADL2 NAPSA NCEH1 NCLN NDRG1 NDRG3 NDRG4 NID1 NLGN1 NLGN2 NLGN3 NLGN4X NLGN4Y NLN NPEPL1 NPEPPS NRDC NUP98 OMA1 OSGEP OSGEPL1 OTUB1 OTUB2 OTUD1 OTUD3 OTUD5 OTUD7A OTUD7B OVCH1 OVCH2 PA2G4 PAMR1 PAN2 PAPPA PAPPA2 PARK7 PARL PCSK1 PCSK2 PCSK4 PCSK5 PCSK6 PCSK7 PCSK9 PEPD PFAS PGA3 PGA4 PGA5 PGC PGPEP1 PGPEP1L PHEX PIDD1 PIGK PITRM1 PKD1 PKD1L2 PKD1L3 PLAT PLAU PLG PM20D1 PM20D2 PMPCA PMPCB PPAT PPME1 PRCP PREP PREPL PROC PROZ PRSS1 PRSS12 PRSS16 PRSS2 PRSS21 PRSS22 PRSS23 PRSS27 PRSS3 PRSS33 PRSS35 PRSS36 PRSS37 PRSS38 PRSS41 PRSS48 PRSS50 PRSS53 PRSS54 PRSS55 PRSS56 PRSS57 PRSS58 PRSS8 PRTN3 PSEN1 PSEN2 PSMA1 PSMA2 PSMA3 PSMA4 PSMA5 PSMA6 PSMA7 PSMA8 PSMB1 PSMB10 PSMB11 PSMB2 PSMB3 PSMB4 PSMB5 PSMB6 PSMB7 PSMB8 PSMB9 PSMD14 PSMD7 QPCT QPCTL RBP3 RCE1 REN RHBDD1 RHBDD2 RHBDF1 RHBDF2 RHBDL1 RHBDL2 RHBDL3 RNPEP RNPEPL1 SCPEP1 SCRN1 SCRN2 SCRN3 SEC11A SEC11C SENP1 SENP2 SENP3 SENP5 SENP6 SENP7 SENP8 SERHL2 SHH SPG7 SPPL2A SPPL2B SPPL2C SPPL3 ST14 STAMBP STAMBPL1 SUPT16H TAF2 TASP1 TF TFR2 TFRC TG THOP1 TINAG TINAGL1 TLL1 TLL2 TMPRSS11A TMPRSS11B TMPRSS11D TMPRSS11E TMPRSS11F TMPRSS12 TMPRSS13 TMPRSS15 TMPRSS2 TMPRSS3 TMPRSS4 TMPRSS5 TMPRSS6 TMPRSS7 TMPRSS9 TNFAIP3 TPP1 TPP2 TPSAB1 TPSB2 TPSD1 TPSG1 TRHDE TYSND1 UCHL1 UCHL3 UCHL5 UFSP1 UFSP2 UQCRC1 UQCRC2 USP1 USP10 USP11 USP13 USP14 USP15 USP16 USP17L1 USP17L2 USP18 USP19 USP2 USP20 USP21 USP22 USP24 USP25 USP26 USP27X USP28 USP29 USP3 USP30 USP31 USP32 USP33 USP35 USP36 USP37 USP38 USP39 USP4 USP40 USP42 USP43 USP44 USP45 USP46 USP47 USP48 USP49 USP5 USP50 USP51 USP53 USP54 USP6 USP7 USP8 USP9X USP9Y VCPIP1 XPNPEP1 XPNPEP2 XPNPEP3 YME1L1 YOD1 ZMPSTE24 ZRANB1
